Source: Rummagene, which extracts columns of genes from supplementary tables. Genes are given as human symbols even where the study used another organism, and not in the table's order.

Genes (203): ABTB1, AEN, ALDH3A2, ALKBH2, ALKBH3, APEX1, APEX2, APTX, ARL4C, ASF1A, ASH2L, ATRIP, BARD1, BCL7A, BEND3, BRCA1, BRD3, BRD4, BRD8, CDC14A, CDC25C, CDC45, CDYL, CHD1, CHEK1, CHEK2, CKAP5, CLOCK, DAXX, DBF4, DCLRE1C, DDX1, DDX11, DDX17, DDX20, DDX23, DDX6, DMC1, DNA2, DNMT3A, DONSON, ECI2, EHMT2, EP400, EPC1, ERCC1, ERCC3, ERCC5, ERCC8, ESRRA, EXO1, FAN1, FANCC, FANCE, FANCG, FBH1, FEN1, GEN1, GINS1, GINS2, GINS3, GPKOW, GSE1, H2AX, HDAC1, HDAC10, HDAC11, HDAC6, HDAC7, HELLS, HMCES, HSFY1, HUS1, ING1, ING2, ING4, INO80, ISLR, KAT5, KAT7, LIG1, LIG3, LIG4, LMNA, MBD4, MCM2, MCM3, MCM8, MCM9, MCMBP, MCMDC2, MCRS1, MLH3, MMS19, MORF4L1, MPG, MRE11, MSH2, MSH4, MSH5, MTA1, MTREX, MUS81, NAA15, NAA40, NAT10, NKAP, NSD2, OGG1, ORC6, OTUB1, PAF1, PAGR1, PARP3, PCNA, PDS5B, PNKP, POLB, POLD1, POLD2, POLE, POLH, POLI, POLL, PRIM1, PRIMPOL, PTPN11, RAD1, RAD17, RAD18, RAD23A, RAD23B, RAD51, RAD51AP1, RAD51B, RAD51C, RAD51D, RAD52, RBBP8, RBM25, RFWD3, RHOBTB2, RINT1, RNF138, RNF168, RNF20, RNF8, RPA1, RPA2, RPA4, RRM2B, RUVBL1, RUVBL2, SETD3, SETD5, SETD6, SETD7, SETDB2, SIN3A, SIRT1, SIRT2, SLX4, SMARCAD1, SMARCAL1, SNX32, SPIN1, SPIN2B, SPO11, SPRTN, SSBP1, SSRP1, STAM, TCEA1, TCOF1, TIPIN, TOPBP1, TRMT6, TSLIG3A, TTI1, TULP2, UBE2B, UBE2I, UBE2V2, UBR2, UHRF1, VPS26C, VRK3, WDR55, WDR76, WRNIP1, XPA, XRCC2, XRCC4, XRCC5, XRCC6, ZC3H11A, ZFHX3, ZNF24, ZNF460, ZRANB2, ZRANB3, ZSWIM8, ZW10
Column: 41467_2019_11105_MOESM5_ESM.xlsx-Screened_ORFs-ORF
Caption: cells, we examined the levels of HDR modulation induced by individually co-expressing, with Cas9-sgRNA, 20**4**  Supplementary Data 4

Genes (11): ACTB, CALD1, EMX1, FANCM, H2BC12, JAK2, LMNA, RNF112, SEC61B, SPRTN, TP53
Column: 41467_2019_11105_MOESM5_ESM.xlsx-sgRNA_sequences-sgRNA
Caption: cells, we examined the levels of HDR modulation induced by individually co-expressing, with Cas9-sgRNA, 20**4**  Supplementary Data 4

Genes (6): ASAH1, GAA, GUCY2C, ITGA2B, TEAD1, UGT8
Column: 41467_2019_11105_MOESM3_ESM.xlsx-FANCM-Unnamed_2
Caption: Indel levels at Cas9-induced DSBs after e18 expression. a Schematic of the GFP-**2**  Supplementary Data 2

Genes (152): ABTB1, AEN, ALDH3A2, ALKBH2, ALKBH3, APEX1, APEX2, APTX, ARL4C, ASH2L, ATRIP, BCL7A, BEND3, BRCA1, BRD3, BRD4, BRD8, CDC14A, CDC25C, CDC45, CDYL, CKAP5, DBF4, DCLRE1C, DDX1, DDX11, DDX17, DDX20, DDX23, DDX6, DMC1, DNMT3A, DONSON, ECI2, EHMT2, EP400, EPC1, ERCC1, ERCC3, ERCC5, ERCC8, FAN1, FANCC, FANCE, FANCG, GEN1, GINS1, GINS2, GPKOW, GSE1, H2AX, HDAC1, HDAC10, HDAC11, HDAC6, HDAC7, HELLS, HSFY1, ING1, ING2, ING4, INO80, ISLR, KAT5, LIG1, LIG3, MCM2, MCM3, MCMBP, MCRS1, MLH3, MMS19, MORF4L1, MPG, MSH2, MSH4, MSH5, MTA1, MTREX, MUS81, NAA15, NAA40, NAT10, NKAP, OGG1, ORC6, PAF1, PAGR1, PARP3, PDS5B, PNKP, POLB, POLD1, POLE, POLH, POLL, PRIM1, PRIMPOL, PTPN11, RAD23A, RAD23B, RAD51B, RAD51C, RAD51D, RAD52, RBBP8, RBM25, RHOBTB2, RINT1, RNF138, RNF20, RPA4, RRM2B, RUVBL1, SETD3, SETD5, SETD6, SETD7, SETDB2, SIN3A, SLX4, SMARCAD1, SMARCAL1, SNX32, SPIN1, SPIN2B, SPO11, SPRTN, STAM, TCEA1, TRMT6, TSLIG3A, TTI1, TULP2, UBE2B, UBE2I, UBE2V2, UBR2, VPS26C, WDR55, WDR76, XPA, XRCC2, XRCC4, XRCC6, ZC3H11A, ZFHX3, ZNF24, ZNF460, ZRANB2, ZRANB3, ZW10
Column: 41467_2019_11105_MOESM8_ESM.xlsx-Fig_1d_e-HDR_fold_change_relative_to_control_Figure_1d_e; 41467_2019_11105_MOESM2_ESM.xlsx-Primary_screen-HDR_fold_change_relative_to_control
Caption: Source Data

Genes (13): CLOCK, DAXX, FANCE, FEN1, HDAC10, HDAC11, LIG3, LMNA, RAD52, SIRT1, SMARCAL1, TCOF1, TOPBP1
Column: 41467_2019_11105_MOESM2_ESM.xlsx-ssODN_validation-Unnamed_0
Caption: by CRISPR-dependent HDR, we used a previously described fluorescence-based reporter that measures Cas9-induced HDR events3**1**  Supplementary Data 1

Genes (10): BRD4, CLOCK, FANCE, HUS1, ING1, KAT5, PRIMPOL, RAD18, RBBP8, SPIN2B
Column: 41467_2019_11105_MOESM2_ESM.xlsx-dsDNA_validation-HDR_fold_change_relative_to_control
Caption: by CRISPR-dependent HDR, we used a previously described fluorescence-based reporter that measures Cas9-induced HDR events3**1**  Supplementary Data 1

Paper: PMC6667477
